Gene lists read by software from the paper's tables and supplementary files (Rummagene). Names were converted to human gene symbols, whatever the organism studied; row order is not kept.

Genes (23): ACTB, BAX, BBC3, CCNB1, CDK1, CDK4, CDKN1A, CHD8, DLX4, DNMT3B, DPF1, E2F2, ETV5, GATA3, HAND1, HLA-G, KMT2A, MMP2, MYBL2, SDC1, SNAI1, TEAD4, TP63
Column: ADVS-9999-e77823-s001.docx-4-Gene

Paper: PMC13616375
